Paper: PMC4783944
Gene lists read by software from the paper's tables and supplementary files (Rummagene). Names were converted to human gene symbols, whatever the organism studied; row order is not kept.

Column: ijms-17-00212.nxml--Protein_Name
Caption: other proteins, exerting its effects in DNA replication, cell cycle regulation, and disease development (**Table 3**)  CIZ1 interacting proteinsp21Cip1/Waf1cyclin Ecyclin ACDK2CDC6TCF4Estrogen receptor-αDLC1PDRG1
Genes (6): TCEAL1, PDRG1, CDK2, DLC1, CDC6, TCF4
